Paper: PMC13781767
Source: Rummagene, which extracts columns of genes from supplementary tables. Genes are given as human symbols even where the study used another organism, and not in the table's order.

Column: 41586_2026_11066_MOESM4_ESM.xlsx-Sheet1-Supplementary_Table_2_BATF_Treg_gene_signature_derived_from_tissue_scRNA-seq_data_described_in_Supp_Table_1
Genes (272): A4GALT, ADGRE1, ADPRH, ADTRP, AHSP, ALPK2, AMACR, ANGPTL4, ARHGEF4, ATP13A3, ATP1A4, ATP1B1, ATP6V0A1, BACE2, BATF, BATF3, BCAS1, BEX3, BIRC5, BTG4, BTLA, BTNL8, C2CD4A, C2CD4B, CABLES1, CACNB2, CADM1, CAMKV, CARD16, CASQ1, CAVIN3, CCL2, CCL22, CCNB2, CCR8, CD177, CD27, CD274, CD276, CD4, CD79B, CD80, CEACAM1, CEP55, CES4A, CGA, CHDH, CHRNA6, CLCF1, CLEC7A, CLIC4, CLNK, CNKSR3, COL15A1, COL4A2, COL9A2, CPE, CRADD, CREB3L3, CRLF2, CSF2RB, CTLA4, CTSC, CTTNBP2NL, CUL9, CXCL10, CXCL6, CYBB, CYP7B1, DGKI, DIRAS3, DLGAP2, DNAAF4, DNAJC25-GNG10, DNPH1, DOC2B, EBF1, EBI3, ECEL1, EDNRB, EEF1A2, EEPD1, EGFL7, ENOX1, EPHX2, F5, FAIM2, FAM156B, FAM184A, FAM78B, FANK1, FCER1A, FCRL3, FERMT1, FLT1, FLVCR2, FNTB, FOXP3, FRMD4B, FUT7, GADD45A, GALNT8, GCNT1, GGT1, GK, GLRX, GNG4, GNG8, GRIA3, GRINA, GSTA4, GTSF1L, HACD1, HES1, HLA-DQB2, HLF, HPGD, HS3ST1, HS3ST3B1, HTATIP2, HYAL3, ICA1, ICOS, ID3, IGFBP5, IKZF2, IKZF4, IL17RB, IL1A, IL1R1, IL1R2, IL1RN, IL2RA, IL33R, IL36R, INSM1, IQGAP3, IRAG1, IRAK3, IRF5, ITGB8, IZUMO4, KCNH4, KCNN4, KIF26B, KLF8, KRT7, LAIR2, LAMP3, LAPTM4B, LAYN, LCN10, LGALS2, LGALS9C, LIN7A, LRG1, LRRC32, LRRC61, LTA, LY75, LY75-CD302, MAGEH1, MAGI1, MALT1, MEOX1, MFSD2A, MGP, MINDY1, MMP9, MYO5C, NAV2, NAV3, NCAM1, NEK3, NETO2, NINJ2, NIPAL2, NME1, NPPC, NRROS, OPLAH, OSBPL6, PAGE5, PCSK1N, PDGFA, PGM2L1, PHLDA2, PKM, PLA2G4C, PLAAT5, PLEKHN1, PLK1, PMCH, PRELID2, PRG4, PRLR, PRSS2, PSD, PTGIR, PTP4A3, PVALB, PXDC1, RAI14, RAMP3, RASAL1, RGPD1, RGPD4, RHOD, RHOXF1, ROBO1, RTKN2, RXRG, SAMD12, SDC4, SEC14L6, SELE, SELP, SEMA6B, SEPTIN1, SERPINE2, SGPP2, SH3RF2, SHANK3, SLC28A3, SLC29A1, SLC35F2, SLC9A7, SMS, SPARC, SPATC1, SPINT1, SSTR2, STAC, STAM, STARD8, SYNGR2, TBC1D4, TBC1D8, TFRC, TICAM2, TLCD5, TLE2, TLE6, TMPRSS6, TMT1A, TNFRSF11A, TNFRSF13B, TNFRSF18, TNFRSF4, TNFRSF8, TNFRSF9, TPX2, TRIB1, TRIM45, TSPAN33, TTBK1, UBD, USP51, VAV3, VDR, VWF, WNT10A, XIRP1, XKRX, ZACN, ZBTB32, ZC2HC1A, ZC3H12C, ZCCHC12, ZDHHC23, ZG16B, ZNF282
